Source: Rummagene, which extracts columns of genes from supplementary tables. Genes are given as human symbols even where the study used another organism, and not in the table's order.

Genes (14): OR10G8, OR11H1, OR2D2, OR2J3, OR2L13, OR2T33, OR51E1, OR52L1, TAS2R10, TAS2R13, TAS2R14, TAS2R4, TAS2R5, TAS2R50
Column: fnagi-08-00163.nxml--Unnamed_0
Caption: a comparative evaluation of the results obtained in PD, AD, PSP and sCJD subtypes MM**1**  Comparative aspects of olfactory (odorant) receptors (ORs) and taste receptors (TASR) gene expression in frontal cortex area 8 in Parkinson’s disease (PD), Alzheimer’s disease (AD) II–IV and V–VI corresponding stages of Braak and Braak, Progressive Supranuclear Palsy (PSP) and sporadic Creutzfeldt-Jakob disease (sCJD) subtypes MM1 and VV2, from observations described in reference Ansoleaga et al. (2013) and Garcia-Esparcia et al. (2013)OR2D2OR2J3OR2L13OR2T33OR4F4OR10G8OR11H1OR51E1OR52L1TAS2R4TAS2R5TAS2R10TAS2R13TAS2R14TAS2R50

Paper: PMC4932117
